Gene lists read by software from the paper's tables and supplementary files (Rummagene). Names were converted to human gene symbols, whatever the organism studied; row order is not kept.

Genes (104): REEP5, MMAB, NPIPB9, COMMD7, SUOX, BAG6, SETD1A, LY6K, POU5F1, CELF2, RAB13, GATB, FNIP2, CSNK2B, LYNX1, TMEM225B, SYPL2, PRRC2A, SH2B1, CPSF4, RMC1, ARPC1B, RBM6, SRP19, RPS26, ST3GAL3, STX17, PDXDC1, CYP3A7, TESC, ATXN2L, CNPY4, AMT, TNNI3K, PSMG1, AKTIP, KAT8, ZNF232, CAPRIN2, CREB3L4, ERMAP, ATP5MF, ERCC8, NEMP2, FAM228A, EDEM3, TMEM60, NPC1, VARS2, TMED5, SULT1A2, FAM228B, PRSS53, MST1R, PFN4, C17orf107, THOC5, CWF19L2, LY6G5C, FUBP1, CCDC18, MAPRE1, AIF1, CHRNE, CGGBP1, ZNF668, MST1, CTSW, CCHCR1, NPIPA1, HYAL3, NFATC2IP, PTPN12, FBXW8, VWA7, SULT1A1, MNT, GSTM3, NPIPA5, IKZF4, ATF6B, CEP57, IPO8, TUFM, INVS, AMIGO1, EMILIN3, CHP1, BTN2A2, TIE1, GET1, DR1, TMEFF1, RNF123, EIF3C, SGIP1, DXO, SNX32, GMPPB, FHIP2A, NGEF, RBL2, NIPSNAP1, FKBP1B
Column: pone.0300074.s003.xlsx-S11-S11_Table_eQTL_analysis_results_TV

Genes (34): ATXN7L2, FES, TTC12, FNIP2, NICN1, AMT, SLC22A5, SYPL2, RNF123, C12orf43, MST1R, IP6K2, ACD, PGGT1B, MST1, ELMO3, QRICH1, ADCY2, GMPPB, LCAT, MMP23B, AMIGO1, DENND1B, ZNF800, ANKK1, APEH, GPR37, RBM6, ZSCAN23, TSNARE1, PDLIM4, ZFP57, CMTM3, POLR1H
Column: pone.0300074.s003.xlsx-S12-S12_Table_eQTL_analysis_results_Computer_use

Genes (5): CSE1L, CCDC92, ARFGEF2, LRPPRC, DNAH10
Column: pone.0300074.s003.xlsx-S13-S13_Table_eQTL_analysis_results_Driving

Genes (69): NICN1, ZNF565, SLC26A7, IMMP2L, CNIH2, TIE1, CLIC3, NAAA, SETD1A, METTL13, STK4, ERCC8, HYAL3, ZNF585B, STX19, AMT, HERC1, DDX20, ZNF567, NPM3, ADCY2, BLTP3A, FUBP1, THOC5, ZNF829, ERAP2, ARL6IP4, CBX8, SRP19, RBM6, AFF3, MST1R, SMARCAL1, ERAP1, ABRACL, NUP54, MMP23B, REEP5, MLF2, CDK2AP1, PRSS53, KAT8, GMPPB, SEMA3F, ST3GAL3, PACS1, FBXW8, TESC, ZNF668, CADM2, NIPSNAP1, DPP7, MATN4, CEP57, ERMAP, MMAB, CAST, RPS10, AP3B1, CUTA, WHAMM, AP3B2, MAN1B1, ZNF585A, C15orf40, MTRFR, DCAF16, COPS7A, RNF123
Column: pone.0300074.s003.xlsx-S14-S14_Table_eQTL_analysis_results_LST

Paper: PMC10923474
